Source: Rummagene, which extracts columns of genes from supplementary tables. Genes are given as human symbols even where the study used another organism, and not in the table's order.

Genes (1112): SPTAN1 ITGB5 TNS3 HSP90B1 JCHAIN PCYOX1 MYLK ARHGDIB CPB2 ITGB2 DHRS1 CYBB HSPA5 TXN GNAS ATP6V1A PRDX1 PRG2 ALDH2 MFGE8 DDX3X EEF2 DLD KARS1 ATP5F1A IGFBP7 FLII ANK1 ECHS1 AMBP RAP1B MYOF ITIH3 CCN2 LGALS3 LOXL4 SULF1 KRT8 RPL18 PGLYRP2 SYNCRIP MMP9 RPLP2 NARS1 MMP12 OGDH ACTR3 RPL4 H1-2 HSPA8 MYL9 EIF4A2 CD36 ENO3 ERP44 ITIH1 RPS3 TNC CKAP4 ACADVL PPIB MEGF6 C1QA APEX1 CYB5R1 RPS12 TGFB1I1 STAB1 ANXA4 SLC4A1 SORBS2 UGDH YAP1 H3C1 PZP HBA2 PSMA1 PDLIM7 HSPE1 SLC25A24 COX5B CD74 GRB2 PON1 PSMC6 STOM DPT AIMP1 APPL1 RPLP0 DEFA1 CCDC80 LAMB2 CD163 S100A11 CCT3 TJP1 FGB HSPB1 CES1 ADD2 LGMN SERPINF2 PRDX2 RPL7 H2BC1 AKR1B1 PSMD2 SVIL CD5L DDB1 RPS6 PSMA6 CDH1 MYO1D FGG LTBP2 TMOD1 ACLY HNRNPA0 CORO1B FBN1 F11 RALA CTSG C1QBP RAB2A RPL7A RAB14 CD59 AP2M1 SELENOP THBS1 EHD4 HMOX1 TPM1 DPYSL2 CPN1 SPTB ATP1A1 XRCC6 CRMP1 TMOD3 FSCN1 ARF1 MYO1C PLD3 COL3A1 COX6B1 UBA1 ARPC1B DBNL CTSS YWHAQ TRIM28 TKT CNOT12 PALLD FHL2 ITGA1 SPP2 TGFBI ILF2 DARS1 RNASE1 FBLN1 TRIOBP CLEC3B ELN RPL23 RPL18A RHOA DLAT ACAA2 HP1BP3 LAMB1 PLTP RPL27 CANX NAP1L1 RPS9 GYG1 ACTN1 SPARC PPIA CPN2 PPP1R12A MPRIP ATP5PF EIF2S1 MCAM FARP1 RPS2 NUCLEOLIN AZU1 EMILIN2 ITGAM EDIL3 COLGALT1 CAST MECP2 RRAS2 MDH1 CCT4 EEF1B2 ITGAX CAP2 PFN1 MYL6 DYNC1LI2 CYFIP1 PICALM ITIH5 BLVRB CNN1 GNAQ LRRC47 HMCN1 SPTBN1 CTSL ACTR2 PODN APOL1 PPP1R14A SAMHD1 CAVIN1 RPL8 YWHAB PRSS23 RBM3 ERLIN2 SOD3 STIP1 ACAT1 SLC25A4 IGFBP2 PTGIS ITGA7 C5 TPP1 DECR1 FERMT3 PABPC1 GDI2 PRELP CFB HLA-A HSP90AA1 CNN3 FBLN5 ARL6IP5 COL14A1 ACTA2 NEXN BPI CAPZB S100A4 ICAM1 GAPDH DCTN1 SLPI IGFBP5 CTNND1 GOT2 GRHPR COPE SEC23A ADH1A COL15A1 ME2 SCARB2 G6PD CFP S100A8 XRCC5 CAND1 THSD4 RPN1 SYNM TXNDC5 KRT14 CBR1 TWF2 CCT2 MAPK3 FGL2 HSPG2 LAMC1 HLA-DRA RPS7 DCN RNPEP C4B COL18A1 CFI MAPRE1 FBLN2 PARVA FKBP4 PTBP1 HK3 DBN1 TPM3 PDLIM4 SERPINC1 AP2A1 CAPN1 RPS17 HSD17B4 GATD3 FGA TTR RPL22 ADIPOQ APCS IMPDH2 SERPINA10 LRP1 STXBP3 ABI1 MPP1 CAT RRAS FH ITIH2 ISLR CMAS PGK1 FLOT1 RUVBL2 CAP1 PFKL RPS3A ATP5PO DAG1 CMPK1 TXNL1 GNAI1 DHX9 C8B EIF2S2 C1S IL4I1 EPDR1 HMGB2 RPS13 AP1B1 ACOT9 LDB3 APRT HSP90AB1 DDAH2 MAN1A1 ANXA2 CSRP1 CCT8 CAPZA1 ACTN2 CDH13 LIMS2 CYB5A TUFM TNXB TJP2 MYL12A TGFB1 PA2G4 CTSD ALDH3A2 TUBA4A QSOX1 HNRNPA1L2 PLG RCN3 ETFA CFL2 TPI1 WASL CPA3 S100A10 PFKP UGGT1 HDLBP RPL23A CHI3L1 MAPRE2 KRT9 OAF EEA1 TIMP1 COX5A ILF3 EPHX1 RAN OMD MYH11 CRYAB EPB41L2 GNAI2 GPLD1 HNRNPC FRZB CRIP2 PDIA6 NID1 TMEM43 SNX6 ECM1 COL6A3 ARHGAP1 PEBP1 PSMC2 ANXA6 GPNMB PDCD6IP ST13 SERPINH1 ITGAV PRDX5 STRN3 C6 TPD52L2 ACO2 CALD1 LCP1 SDHA UQCRC2 LACTB ITGB3 STOML2 LSP1 ALDH6A1 F13A1 CLU SPTA1 TNS1 EFEMP1 VDAC2 LGALS1 TIMP2 HNRNPK VDAC1 C9 ANXA7 RPL5 DCTN4 NT5E SLC2A1 GPI EZR HIP1 PGM5 SLC25A5 NOTCH3 ALDH7A1 FMOD CORO1C HBB PCOLCE2 PCK2 CALU USP14 SRPX2 SND1 EIF6 LAMP1 NUMA1 GAA PGAM1 HNRNPL BASP1 TINAGL1 SDHB EEF1A1 CP H2AC1 CLIC1 APOH APOA4 UQCRC1 H1-0 C2 FCN3 RDX SPP1 COL6A2 EIF5A S100A6 TNFSF13 MMP19 SRI SELENBP1 A2M HNRNPA1 HPR GPX1 SERPINE2 ANXA1 SBSPON HLA-DRB1 CSRP2 TRIP6 THBS2 RPL10A IQGAP2 LMOD1 EPB42 PSMA2 PGRMC1 HAPLN3 ADH1B TUBB6 AHSG TLN1 SOD1 MVP TIMP3 LRRC59 PYGL SYNPO SNX1 HK1 GNB4 FKBP1A ARCN1 MAOB APOA1 VASP CYB5R3 COPB2 S100A9 PSMA5 CSTB COPA ATP6V1B2 AKR1C1 TUBB2A HNRNPD ALDOA AK3 LTBP1 SRSF1 LRRFIP1 LDHA APOC1 MANF RAI14 CST3 TUBB EHD3 HYOU1 SBDS SNX9 TGM2 TOR1AIP1 DSTN YBX1 IGLL5 BANF1 VCAN CALR ITM2B MYO1E TAGLN IGFALS KCNAB2 CTSF TUBB2B OLFML3 ORM1 RAB1A ILK BAG3 NCEH1 ZYX VPS35 CTSA EFHD1 UQCRB GORASP2 ENO1 VAT1 ANXA11 PTPRC WDFY1 COPG1 C4A LIMS1 ACSL1 MYH10 CA1 HNRNPH1 EMILIN1 MARCKS PURA MPO RCN2 ANXA5 COL5A1 KLKB1 ATP5F1B PDLIM2 EPPK1 COMT IGFBP3 PYGB SERPINF1 CPNE1 PRDX3 PPIAL4A ENAH DPYSL3 PRG4 LRG1 HBD LPP AGRN CFHR1 ITGA8 CNDP2 NAPA RAB11A VDAC3 C1R MMP2 TF DDX1 MAMDC2 RPS4X C3 LAMA2 RAC2 KRT1 PARK7 HSPA9 H2BC3 KRT18 COL6A1 AKAP12 VWF APOB RCN1 EHD1 APOC3 HSPA4 GSTP1 SAA4 A1BG PRKRA AHNAK2 RTN4 ACP1 AIFM1 SERPINA5 BGN CAMP DYNC1I2 PF4V1 FCGBP CLIC4 CPXM2 MAP1B MSN RAP1A EFEMP2 SQOR PLXNB2 RHOG C8A PSMB1 FTH1 MAPK1 C1QC PHB2 ACTR1A LAMA5 EIF4A3 ACAN KANK2 NPM1 GSTO1 RPL24 TPM4 HADH ARPC4 NIPSNAP3A ATL3 GPX3 DDX6 ELOB TUBB1 HNRNPDL ASPN MYH9 P4HB GLIPR2 CFHR5 GAS6 SSBP1 CAPNS1 GC LMNA APOF MATN2 PKM HBZ CUTA CLTC KRT10 CCN5 UBA52 SERPIND1 AEBP1 ARHGDIA PSMD3 CCL18 POSTN COL4A1 MIF OGN PCOLCE AFM KRT2 EEF1D YWHAE PRDX6 CSPG4 CAPG COL1A1 UTRN FHL1 HAPLN1 RARRES2 PLCD1 CAV1 PTPN6 GPC4 DDX39B MASP2 H2AZ2 PDLIM1 APOA2 PPP1CA NID2 TUBB4A RAB5A NACA NDUFS1 RRBP1 ARPC3 HNRNPA3 HARS1 CD109 HADHB EFHD2 DYNC1H1 RAD23B PRKAR2A CTTN ALDH1A1 ASPH SORBS1 DDX39A HRG PLOD1 COL1A2 PPP1R12C LOX ALDH9A1 UACA PRTN3 LTF ATP5F1C FILIP1L PAFAH1B1 MAP4 ITGA3 GSN GANAB AGT DDX17 CTHRC1 POGLUT3 HSPA1A PLIN3 ACTR1B MAP1S NIBAN2 RPN2 TMED7 CNN2 ITIH4 H3-3B APOM ALDH1B1 LOXL1 CDC42 HNRNPA2B1 DMD F13B ADD1 BLVRA GNB1 RPS25 PDIA3 SH3BGRL CALM3 CCT6A PSMA8 APOD MNDA SPARCL1 GDI1 COMP RAB10 ABI3BP UGP2 VAPA IMMT RPL9 PRKCSH PSAP PLIN2 FN1 EPX CTNNB1 AK1 IDH1 LAP3 KNG1 DYNC1LI1 PFKM CRIP1 PRDX4 CTPS1 APOE RTCB HSD17B12 FTL TMED2 COL8A1 SDCBP PRPS1 PLXDC2 CD44 FERMT2 YARS1 PGD AOC2 QPCT FABP5 ACTBL2 SERPINB1 RPL12 AP2A2 KTN1 KIF5B F5 RPL30 PCMT1 CRP FNDC1 NONO CRYZ SERPINA4 SERPINA3 PLS3 DLST PACSIN2 PSMB3 ANG RALY PGM1 LYZ SORBS3 TAL1 APP AHNAK MTHFD1 OTUB1 ATP5PD CMA1 C1QTNF5 PRKAR1A SNTB1 PDHB BCAM CAPZA2 AHCY GNB2 COL4A2 FLNA CNP HTRA1 SERPINE1 PROS1 PDHA1 LUM LASP1 LBP ASAH1 STX7 ERO1A SNRPD1 YWHAG ACTN4 LGALS3BP DCTN2 LMCD1 CFL1 SOD2 HABP2 FLNB RPS18 KCTD12 LARS1 LAMA4 RPS19 SUSD2 ELANE RPL6 F2 YWHAZ RPS8 PDCD6 ADAMDEC1 NPNT RPL3 EPRS1 GLO1 PPP1R12B PDLIM3 SFXN3 MDH2 PPT1 APMAP MFAP5 MFAP4 CS ARPC2 RPS5 ESD F10 SYNPO2 PRPH COL12A1 VPS29 HAGH PAWR ACTB RPS11 LMNB1 CAVIN3 SNX18 DNM2 PRKG1 CTSB TPM2 HBG1 SMTN WARS1 C4BPB ALB FLNC OLFML1 TNFRSF11B F12 DNAJB11 USP5 PHB1 PDLIM5 CCT7 HSPA2 RPL17 PSMC3 RAC1 TCP1 H1-5 CAVIN2 HNRNPUL2 EPB41 RPS16 FHL3 SERPINA6 CTSZ HPX C8G RBMX B2M PCBP1 LMNB2 YBX3 CLEC11A TAGLN2 HNRNPM RPL15 AP3B1 LMO7 RAB5C MYOZ2 ANPEP C4BPA GET3 IFI16 EEF1G CA2 LTBP4 RPSA YWHAH PSMC4 TLN2 COL5A2 C7 MACROH2A1 LRRC17 IL34 LTA4H RNH1 ATP5MG MMP1 SFPQ HNRNPR EHD2 TES RSU1 HSD17B11 AKR1A1 NIBAN1 ACP5 TUBA1A UBE2N SNTB2 FUS RNASE3 TPT1 HSPD1 CRTAC1 GRN CCT5 ARL8A MYL6B RAB7A ESYT1 DDOST IQGAP1 NUCB1 PLEC PPP2R1A ARPC5 WDR1 EIF4H MARCO HMGB1 CAPN2 IGF2 VCP CORO1A NSF ETFB CFH RUVBL1 PSMA4 SERPINB6 SRPX ITGB1 VTN ADH5 HSPB6 HP EIF4A1 PDIA4 VCL NAGK SLC3A2 MXRA5 MGP CTNNA1 FBLIM1 AP2B1 SGCD PLS1 LDHB VIM TXNRD1 TMED10 F9 ERP29 ATIC RELL1 GLRX HSD17B10 AOC3 HNRNPU CEMIP PML MATR3 CD14 GLUD1 PLBD1 IDH2 PXDN MMRN2 CPNE3 C1QB TPSAB1 CFD TUBB3 SMOC2 PPP1R18 HSPA1L ARPC1A LPA
Column: res-127-0997-s004.xlsx-Data_Set_XII-Unnamed_2

Genes (880): PRKAR2A HSP90AB1 FNDC1 TRIM28 PF4V1 ITIH3 FERMT2 HADH SELENBP1 HYOU1 LRPAP1 PGM1 NUCB1 FN1 ACTR3 PALLD PRDX2 TUBB4A GRB2 UQCRC1 VIM HNRNPM HADHA ATP6V1A PCOLCE ATP5PD PLG ACAN STOML2 IGLL5 ITGA8 DYNC1H1 SERPINA5 PSMA6 CUTA YWHAZ FTL RCN1 SELENOM LAMA5 SORBS1 CTTN C8A DPYSL3 UBE2L3 SBSPON LAMP1 PML HSPB6 CALR ERO1A SOD1 HMGB1 NDUFS1 TXNL1 CPB2 C8B SPARCL1 PGAM1 CNOT12 F2 SF3B2 CFHR2 COL4A2 EPS15L1 PPP1CA PPT1 ILK CHMP4A RNASE4 NDRG1 FERMT3 ARHGDIB RPS3 EPS15 LAMB1 PRKAR1A FH KNG1 TUBB2A CIRBP UTRN ESD PLIN2 APOA4 EFHD1 CFHR3 P4HB TGFBI CLTC SNX1 CD163 MPRIP CDH1 DAG1 MATN2 KLKB1 CTSZ KRT10 NRP1 CTSS HDGF F10 CEMIP EEF1D EZR MVP GPX1 C4BPB VCP ALDH9A1 KRT5 PLXDC2 DES PGD PPBP CRIP2 EFHD2 SERPINA3 HP RBPMS SERPING1 C6 CLEC3B TMOD1 C1QB EEF2 ENAH EPN1 A2M COL6A1 GNG12 ECHS1 ITGA2B PPP1R12A ATP5PF CTNNA1 GSTP1 RCN3 PFN1 CBX3 CD44 CCL18 CNN1 GRN LTBP3 CHMP4B IGFBP6 ENO1 KRT2 SNX3 DYNC1LI2 CPN2 HNRNPD TPM2 FRZB GSN FKBP4 PABPC1 VDAC1 LTBP2 DYNC1I2 SPP2 ETFA NPC2 CSPG4 CA1 PXDN RPLP2 ITGAX HNRNPR ANXA4 MDH1 RAB11A IGFBP2 LPP PARVA PHB1 HRG HSPA8 DLAT LMNB2 ADIRF ETFB GAS6 CLEC11A MDH2 KCTD12 MNDA ITIH1 S100A10 TALDO1 CSRP2 OMD C1QTNF5 EHD2 ANXA5 ARHGAP1 ARPC1B MYL6 MAP1B TUBB ITGAM AGRN PEA15 PDAP1 CLTB ACO2 C4A CAPZA2 TNS1 PDLIM1 ACTB HMGB2 ZYX LASP1 APOC3 ITIH4 LTBP4 GLUD1 DYNC1LI1 GPNMB TCEAL3 CAPG TYMP TTR PLS3 HSPG2 GC ACTN1 CFB RDX HADHB MMP19 TPT1 APMAP RBP4 MFGE8 NAP1L4 SLC4A1 SNX2 RAP1A NID2 LYZ PCOLCE2 NAPA LRRFIP1 CANX ARPC4 TXNRD1 SOD3 RPL12 IGFALS RAB1A HNRNPDL ISLR MCAM RBMX KANK2 ACTBL2 CD14 MGP EDIL3 HSPD1 PLD3 PGLYRP2 LUM ABI3BP UBE2N CAP1 HSPB1 TNFRSF11B WDR1 IDH2 GDI1 CCT2 TUBB1 CRLF1 ATP5F1A MAMDC2 TMSB4X SMOC2 PRDX5 LPA PLIN3 HAPLN3 EIF3G AFM ITGB2 PSMA1 MTHFD1 CFD XRCC6 AHSG CTSF IQGAP1 ARPC3 AK1 FHL1 MYH9 PPP2R1A AK2 PHB2 TPI1 SVIL AKR1C1 CDH13 YWHAG GDI2 HSPA2 LMCD1 SSB HNRNPK CCN5 CTSB RHOA LDB3 LAMC1 MYH10 ACTR1A PCYOX1 AHNAK2 C1QA ITGB3 RAD23A EMILIN2 MARCO USP14 PDIA6 TMOD3 SCFD1 SYNCRIP CRK FGL2 TPM1 SETSIP ERP44 MAN1A1 SPTBN1 HLA-DRB1 SSC5D NPNT C3 PDLIM3 PA2G4 LAMA4 CLIC1 SEPTIN11 SERPINH1 PTGDS MAP2 EFEMP2 CFP DDAH2 CD59 DPYSL2 RACK1 BASP1 SPP1 CCT3 HSD17B10 TRIP6 CFL2 PROS1 APOH PSAP PSMD9 CSTB AZGP1 S100A9 FSTL1 CLIC4 SSBP1 PPIB DBNL SFPQ C1QC BLVRB SNCG APOD TINAGL1 CDV3 DYNLL1 VAT1 F5 ERP29 TPD52L2 COL15A1 TNC RRBP1 EEF1A1 SOD2 NACA SERPINA10 ASPN GLO1 CCT4 FUBP1 AHNAK PRPS1 AIF1 CTSD RRAS ITIH2 TPP1 H2BC1 PSME1 CP SQOR HNRNPA1L2 C5 HPR ACTA2 LBP PEBP1 EFEMP1 HSP90AA1 COPG1 MSN FGB SORBS2 PRDX1 COPE OGN FBLIM1 MANF SH3BGRL ARPC5 CRTAC1 ARCN1 LGALS3BP RNH1 ATRN APOC2 C7 KRT1 SEPTIN10 TFG SERPINC1 ITGA1 PODN USP5 COL5A1 COL12A1 CTHRC1 SLMAP PRSS23 LDHA IGFBP3 TF MXRA7 COL1A2 RPS19 COX5A AKAP12 AGFG1 HSPA5 S100A8 FHL3 CCT7 FLNC EMILIN1 UBA1 RPS12 SDCBP VPS35 C1RL MARCKS PKM MYLK ALB CALM1 SEC23A PGK1 HMCN1 CCT8 CCDC80 HNRNPH3 ACTR2 SNX9 CBR1 PRDX4 COPB2 AIFM1 C1R BAG2 ANP32A CNN2 DBN1 CFL1 F11 HSD17B4 RSU1 FABP5 HAMP HNRNPCL1 DSTN NDUFV2 CRYZ TUBA1A VWF PLOD1 COL1A1 ACAA1 SF3A1 APCS SH3BGRL3 TKT CAVIN1 TNXB CCT5 TPM4 EPB41 VCAN COL4A1 NUCB2 CAT PDLIM4 MYL6B SPTA1 DLST KRT9 ITGA7 PLTP LRP1 CMPK1 NIBAN1 CD109 LAMB2 EIF5A GPLD1 SYNPO PLXNB2 CDC42 MMP12 COL6A3 PARK7 F13B ICAM1 COL6A2 H2BC3 CNDP2 NAGK MYO1D ARHGDIA H2AC1 NECAP2 HNRNPH1 TLN1 UGP2 NSFL1C FKBP10 C1orf198 ACIN1 AMBP ITGB5 YAP1 CD9 C1S SERPINF2 MYL12A COL18A1 TIMP2 ADD1 CRYAB YWHAB APOA2 YWHAE PDLIM5 CAST MYL9 ANK1 FKBP3 PDIA4 SMTN MFAP4 ALDOA RPSA ALDH2 SERPINF1 ARPC2 SELENOP APOB CCN2 COMP LAMA2 CALD1 LGALS1 NID1 SUGT1 TPSB2 PCBP1 F12 SEPTIN9 PRKRA PGLS CFH ARF1 STOM C9 CYB5R3 PYGB NAPG PRDX6 OAF GANAB FGA TCP1 EIF4H FBLN5 SQSTM1 HDLBP EHD4 EPB41L2 PSMA8 SEPTIN7 UBXN1 HTRA1 APOE CFI UBA52 PURA GAA MST1 HBB BCAM LMNA HNRNPA2B1 CALU PRELP LAP3 RNASE1 STIP1 VASP COL14A1 ACTR1B PALM2AKAP2 CRKL CFHR5 FBLN1 MMP2 IL4I1 IGFBP5 CAV1 JCHAIN APP VCL GNB1 MYH11 DDX39A RAD23B TUFM PTBP1 CORO1A YWHAQ ACAT1 ADH1B SERPIND1 AOC3 FIS1 THBS2 PLS1 CPXM2 BGN SYNM AEBP1 GPI GPX3 SPTAN1 ELN COL5A2 MYOF CBX1 FLNA MGAT1 CTSA CAPZA1 F13A1 SDHA EIF2S1 H4C1 EEA1 SRI TXNDC5 CFHR1 B2M FCGBP HLA-B TWF2 HBD MAP1A FYCO1 CAVIN3 ANXA6 HK1 PAWR ECM1 CDC42EP4 MAP4 FHL2 BLVRA ANG VDAC2 SAA4 ANXA1 LSP1 COX5B LDHB LTF DARS1 TAGLN SEPTIN8 GAPDH PDIA3 GLIPR2 NEXN HSPE1 LRG1 NES PON1 SPTB ATP5F1B PAPLN PPIAL4A FBN1 PDLIM2 DPT ACTN4 COTL1 ASAH1 ALDH1B1 CD5L FLNB TIMP1 ANPEP ST13 SCP2 CNN3 SNTB2 C12orf57 SORBS3 LMNB1 THBS1 SERBP1 LGALS3 VTN LCP1 HSPA9 CHCHD2 RPS25 ORM1 RAN GSTO1 GNAI2 SND1 EIF4A1 LTBP1 ADH1A CORO1C ADH5 YWHAH SRSF1 YBX3 PUF60 C2 BAG3 TGFB1I1 TOLLIP MMP9 DCN MASP1 SERPINE2 RARRES2 RTN4 DMD UGDH DCTN2 SPARC HAPLN1 NAP1L1 HSPA4 CCT6A C8G AP2A1 STAB1 YBX1 PIGR MYO1C S100A4 TIMP3 ITIH5 APOA1 C4BPA HABP2 COX6B1 EEF1B2 APOL1 SERPINA1 HSP90B1 LMOD1 DUSP3 SPON1 PRG4 PDCD6IP ITGAV SERPINA4 TGM2 HLA-DRA ANXA11 IL34 CRMP1 GNB2 PSMA5 HPX POSTN PLEKHO2 EEF1G PPIA AGT KHSRP PRKCSH TPR PCMT1 C11orf96 F9 PDLIM7 DIABLO A1BG QSOX1 PGM5 FGG MPO CLIP1 HNRNPU ALDH1A1 IGF2 LOXL1 FBLN2 TAGLN2 PHGDH NUCLEOLIN ACADVL KRT8 APOC1 FTH1 FMOD SNX18 NPM1 SBDS UQCRH TUBB3 CFHR4 TES MEGF6 TPM3 VPS29 ITGB1 IGFBP7 C1QBP HNRNPA3 CAVIN2 GYG1 GATD3 C4B ANXA2 S100A11 FABP3 UQCRC2 PLEC SUSD2 CAPZB IDH1 DUT PRDX3 SYNPO2 ANXA7 ATP5PO CLU CSRP1 CAP2
Column: res-127-0997-s004.xlsx-Data_Set_XV-Unnamed_2

Paper: PMC7508285 (part 2 of 2)
